Gene lists read by software from the paper's tables and supplementary files (Rummagene). Names were converted to human gene symbols, whatever the organism studied; row order is not kept.

Genes (10): TRPC6, TRPV1, TRPC7, TRPM4, TRPC1, TRPV4, TRPC3, TRPC4, TRPM2, TRPC5
Column: v1.xml-Table_I-Unnamed_0

Paper: PMC12101611
